Paper: PMC9707336 (part 1 of 4)
Source: Rummagene, which extracts columns of genes from supplementary tables. Genes are given as human symbols even where the study used another organism, and not in the table's order.

Column: fimmu-13-1030728.nxml--Gene_symbol
Caption: m6A modification levels of EBNA1BP2, DGAT1, SOX9 and MYD88 were verified by MeRIP–qPCR ( **Table 4**)  The m6A methylation levels of key immunity-related genes in the microarray analysisEBNA1BP2DGAT1SOX9SP4MYD88ENST00000443433ENST00000396334
Genes (5): DGAT1, EBNA1BP2, MYD88, SOX9, SP4

Column: Table_2.xlsx-hyper_Test_vs_Control-GeneSymbol
Caption: mRNAs (FC ≥ 2 or ≤ 0.5, p < 0.05) ( Figure 1A ; **Table S2**)  Click here for additional data file
Genes (807): AAMP, ABCB7, ABCC6, ABCG2, ABHD2, ACAA1, ACIN1, ACOT9, ACSL1, ACSL4, ACSL6, ACTG2, ACTL7B, ACTR3, ADAM28, ADAP1, ADRA1A, ADRM1, AGBL1, AGO4, AHNAK, AK2, AK4, AKT1S1, AKT2, ALDH1A2, ALDH3A2, ALDH3B2, ALG12, ALKBH7, ALOX5, AMMECR1L, AMT, ANKDD1B, ANKRD28, ANP32E, ANTKMT, ANTXR2, AOC3, AP1B1, AP2A1, AP2A2, AP5S1, APC, APLP2, APOBR, APOC1, APOL1, APP, ARAP1, ARFIP2, ARFRP1, ARHGAP4, ARHGDIA, ARHGDIB, ARHGEF2, ARHGEF6, ARID1A, ARMC10, ARMC8, ARMCX3, ARNT, ARSA, ASAH1, ASB6, ATG12, ATP2C1, ATP5F1A, ATP5PF, ATP6V0A1, ATP6V0E1, AURKAIP1, AURKB, B3GALNT1, BACE1, BANF2, BANP, BAX, BBS1, BECN1, BIRC5, BLOC1S2, BMF, BNIP2, BRAF, BRAP, BSG, BST2, BTK, BTN3A3, BUB3, C12orf43, C12orf57, C16orf95, C19orf67, C1orf35, C2orf68, C5orf24, C6orf52, CABP2, CACNA1D, CACNG7, CALCOCO1, CALCOCO2, CALHM2, CALM2, CALML4, CALU, CANX, CAPZB, CASP1, CASP10, CASP8, CAST, CBR1, CBX5, CBX7, CCDC107, CCDC180, CCDC184, CCDC82, CCDC88B, CCND3, CCNL2, CCPG1, CCT3, CD22, CD63, CD68, CD81, CD86, CD93, CDC42EP3, CDC42SE2, CDC6, CELF1, CEP162, CEPT1, CHEK1, CHI3L2, CHL1, CHMP2A, CHST6, CHTOP, CLDND1, CLEC12A, CLEC7A, CLIC1, CLPSL1, CNBP, CNOT11, CNOT8, CNR1, CNTN3, CNTROB, COA6, COASY, COPS4, COPS9, COX7A2L, CPA4, CPNE8, CPT1A, CPVL, CPZ, CR1, CRAT, CREB3L2, CREBL2, CRIPT, CSF2RA, CSF2RB, CSF3R, CSKMT, CSNK1D, CSNK1G2, CST8, CTCF, CTDP1, CTNNBL1, CTNND1, CTSS, CTU1, CXXC1, CYB5R3, CYFIP1, CYP2D6, DACT2, DAP, DAPK1, DBNL, DCAF6, DCTN1, DDB2, DDX17, DDX42, DDX60L, DEFB118, DENND1A, DGAT2, DGKZ, DHRS7, DIAPH1, DNAH2, DNAJA1, DNAJB5, DNAJC13, DNAJC14, DNHD1, DNM1L, DOCK4, DOHH, DOK3, DPYSL3, DROSHA, DSE, DUSP3, DUSP6, DVL2, DYNC1I1, DYRK1A, EFTUD2, EHBP1L1, EIF3C, EIF4EBP2, EIF4ENIF1, ELAVL1, ELL2, ELL3, ELN, ELOF1, ELP1, EMC1, EMILIN2, ENDOG, ENTPD1, ENTPD6, ENTR1, ENTREP2, EPAS1, EPB41L2, EPB41L3, EPHX1, ERC1, ERCC1, ERMARD, ETFA, EXD3, EXOSC4, FAM120B, FAM20B, FBN2, FBXO9, FBXW4, FCGR1A, FCHO1, FCN1, FCRL5, FIBCD1, FIP1L1, FMO5, FNBP1L, FRMPD4, FYTTD1, GABARAP, GABARAPL1, GALNT1, GALNT2, GALNT6, GAPVD1, GAREM2, GAS2L1, GBA1, GCH1, GDPD5, GFI1, GGA3, GGT1, GID8, GIGYF2, GJC1, GLT1D1, GLUD1, GNAL, GNAS, GNG2, GNG4, GNL1, GOLIM4, GPAT3, GRB2, GSK3A, GYPC, H2AC1, H2AZ2, H4C3, HBA2, HBS1L, HCK, HCLS1, HIBADH, HIPK3, HK3, HLTF, HM13, HMCN2, HMOX2, HNRNPA2B1, HNRNPC, HNRNPF, HNRNPUL1, HRH2, HVCN1, HYAL1, IDS, IFFO1, IFNGR2, IFT122, IL15RA, IL18BP, IL22RA1, IL6R, INS-IGF2, INTS3, IQSEC1, IRAK3, IRF5, IST1, ITGAD, ITGAM, ITGB2, ITPR1, JAM2, JAML, KBTBD11, KCNH3, KDM2B, KHK, KIAA1191, KIF3A, KIF9, KIRREL2, KLC1, KLHDC4, KLHL18, KPNB1, KREMEN2, KRT33A, KRT8, KYNU, LAGE3, LAMB4, LAMTOR2, LAMTOR4, LARGE2, LARP4, LARP7, LAS1L, LASP1, LCMT2, LIG1, LILRA2, LIPA, LLPH, LOXHD1, LOXL1, LRP1, LRRC25, LRRC7, LRRFIP2, LRTOMT, LRWD1, LSP1, LTBP3, LUC7L, LY9, LYPLA1, MACF1, MAD2L1BP, MADD, MAFG, MAGIX, MAGT1, MAN2B1, MAP2K3, MAP4K4, MAPK14, MAPK8IP3, MAPKAP1, MARCHF1, MARCHF5, MARK2, MATR3, MAX, MCTP1, MDM2, MED15, MED4, MEF2C, MEFV, METTL21A, MFNG, MGME1, MIA2, MICOS10, MICU1, MIEN1, MMP25, MNT, MOB3A, MOB3C, MOBP, MOG, MOK, MRAS, MRPL10, MRTFA, MSH6, MSRA, MSS51, MTAP, MTARC1, MTFR1L, MTG1, MTIF2, MTMR3, MTO1, MTRES1, MTUS1, MX2, MYCBP2, MYD88, MYL11, MYL3, N4BP2L1, N4BP2L2, NAA30, NABP1, NADK, NAGK, NAGPA, NCCRP1, NCF2, NCF4, NCKAP1L, NCOA7, NDUFAF6, NDUFC2-KCTD14, NEBL, NFAM1, NFASC, NFIX, NFKBIB, NGDN, NIBAN3, NLRP1, NOS1, NPEPPS, NR3C1, NR4A2, NRIP1, NSD1, NSFL1C, NSMF, NTMT1, NUDT3, NUDT9, NUP155, NUP62, NUP85, NXPE3, OBI1, ODF2, OGDH, OGG1, OLFM1, OR52K1, OR52K2, OR6B1, OS9, OTUD6B, P2RX4, P2RY13, P4HA1, PABIR2, PABPC4, PACSIN2, PAF1, PAPLN, PARP9, PASK, PAX3, PAX5, PCYT1A, PDRG1, PDYN, PEAK1, PELI1, PELI2, PFKP, PFN2, PGAP2, PGAP6, PHKB, PHRF1, PID1, PIP4K2C, PLCXD3, PLEC, PLEKHO1, PLXNB1, PLXND1, PML, PNPLA5, PNRC2, POC1B, POGZ, PPFIA2, PPIE, PPM1A, PPP1CB, PPP3CA, PPP4C, PPP4R2, PPT2, PRELID1, PRKACA, PRKAR1B, PRKCD, PRMT5, PSAP, PSMC2, PSMC3IP, PSMD13, PSMD2, PSME3, PTGR2, PTK7, PTPRS, PWWP2B, R3HDM2, RAB35, RAB3D, RAB44, RAB5B, RAB8A, RABGAP1L, RABGEF1, RAC3, RAI14, RALGAPA2, RALGPS1, RASIP1, RBBP4, RBCK1, RBM14-RBM4, RBM17, RBM28, RBM4, RBM47, RCAN1, RCN1, RCOR3, RCSD1, RDM1, REEP4, RFPL2, RGS3, RHNO1, RHOA, RHOB, RHOC, RIC1, RIN3, RNASET2, RNF122, RNF13, RNF14, RNF144B, RNF145, RNF166, ROBO2, RPL36A-HNRNPH2, RPS20, RPS5, RPS6KA2, RPS6KA4, RSU1, RTF2, RTN3, S100A8, SAFB, SALL2, SALL4, SAMSN1, SAT2, SAXO1, SCAF4, SCAF8, SCARF1, SCNM1, SCNN1D, SCYL1, SDCBP, SEMA4A, SEMA5B, SERBP1, SERPINA1, SERPINB6, SERPINB7, SETBP1, SETDB1, SH2D5, SHOC2, SHOX2, SHTN1, SIGLEC9, SIKE1, SIN3B, SIPA1, SIRAL1, SLC10A7, SLC12A4, SLC18A1, SLC22A12, SLC23A1, SLC24A4, SLC25A36, SLC25A42, SLC27A1, SLC30A3, SLC36A1, SLC38A12, SLC43A3, SLC44A3, SLC4A2, SLC4A4, SLC6A11, SLC8A1, SLCO3A1, SLK, SMAP2, SMARCA4, SMG1, SMIM7, SMYD3, SOD2, SORT1, SPATA13, SPATA6L, SPG21, SPPL2B, SQSTM1, SRF, SRGAP2, SRP72, SRPK2, SRPK3, SRPRB, SRSF11, STARD10, STARD7, STAT2, STAT5A, STAT6, STK24, STK35, STK38, STRADA, STUB1, STXBP2, STXBP6, SUMO3, SUPT4H1, SVIL, SWI5, SYCP2L, SYK, SYS1, TAF1, TALDO1, TBC1D9, TBCC, TCAIM, TCEAL4, TCEAL7, TCF12, TCF7L2, TDRD7, TESC, TGFBR3, THADA, THEMIS2, THOC7, TIMP2, TIPARP, TK2, TLK2, TLR2, TLR9, TM2D2, TMEM175, TMEM40, TMEM41B, TMEM45A, TMEM53, TMIGD2, TMIGD3, TNFAIP2, TNFRSF10C, TNFRSF11A, TNFRSF25, TNIP1, TNIP2, TNRC6C, TOMM22, TPD52L1, TPD52L2, TPM3, TPM4, TPPP, TRA2B, TRAF3IP3, TRAPPC3, TREX1, TRIM15, TRIM22, TRIM26, TRIM58, TRIM69, TRIM73, TRIT1, TRPC4AP, TSC22D1, TSEN2, TSSC4, TTC27, TTF1, TUBB4A, TUBGCP2, TUT4, TXN2, TXNL4A, UBA3, UBAP2L, UBE2D2, UBE2D3, UBE2I, UBE3A, UBP1, UBXN11, ULK2, UNC50, USP11, USP5, VAMP8, VCAN, VKORC1, VMA12, VMP1, VOPP1, VPS26C, VWA5A, WDR19, WDR88, YBX1, YBX3, YIF1A, YWHAE, YWHAZ, ZBED3, ZBTB7B, ZC3H11A, ZC3H13, ZC3H18, ZDHHC6, ZDHHC9, ZEB2, ZFP41, ZFP62, ZMIZ2, ZMYM2, ZNF106, ZNF124, ZNF135, ZNF160, ZNF185, ZNF232, ZNF25, ZNF292, ZNF324, ZNF33B, ZNF467, ZNF528, ZNF529, ZNF579, ZNF581, ZNF627, ZNF672, ZNF689, ZNF706, ZNF780A, ZNF790, ZNRF1, ZRANB1, ZSWIM8, ZXDC

Column: Table_2.xlsx-up_Test_vs_Control-GeneSymbol
Caption: mRNAs (FC ≥ 2 or ≤ 0.5, p < 0.05) ( Figure 1A ; **Table S2**)  Click here for additional data file
Genes (1541): ABCB7, ABCB8, ABCC6, ABCF1, ABCG2, ABHD11, ABHD3, ACCS, ACER1, ACIN1, ACOT4, ACOT9, ACP2, ACP3, ACSL1, ACSL4, ACSL6, ACTG2, ACTR2, ADAM28, ADAMTS2, ADAMTS6, ADAP2, ADGRA1, ADGRE1, ADGRE2, ADGRE5, ADI1, ADO, ADSL, AEBP2, AGBL1, AGER, AGO1, AGPAT3, AHCTF1, AHCY, AHNAK, AHSG, AIFM1, AK1, AK2, AK4, AKAP17A, AKNA, AKR7A2, AKT1S1, AKT2, ALCAM, ALDH1A2, ALDH3A2, ALDH3B2, ALG13, ALKBH4, ALKBH7, ALOX15B, ALYREF, AMN, AMT, ANAPC7, ANG, ANKFY1, ANKRD12, ANKRD28, ANKRD36, ANKRD36C, ANKRD53, ANKS3, ANKZF1, ANP32B, ANP32E, ANTKMT, ANXA5, AOAH, AOC3, AP1AR, AP2A2, AP2M1, AP4M1, APBB1, APC, APEH, APLP2, APOA2, APOBEC3B, APOC1, APOL1, APOL3, ARAP2, ARFIP2, ARHGAP30, ARHGAP4, ARHGAP45, ARHGEF2, ARID1A, ARID2, ARID4B, ARL3, ARL4A, ARMC10, ARMC8, ARMCX3, ARPC2, ARPC5L, ARRB2, ARSA, ASAH1, ASB6, ASGR1, ASH1L, ASPH, ASPHD2, ASXL2, ATG12, ATG3, ATG9B, ATP2B1, ATP5PF, ATP6AP2, ATP6V0A1, ATP6V0E1, ATP6V1G1, ATXN3, ATXN7L1, AURKAIP1, AUTS2, B4GALT5, BACE1, BANF2, BANP, BAX, BBS1, BCL2, BCL6, BCLAF3, BHLHA15, BHMT2, BIRC5, BMF, BMP8B, BNC2, BNIP1, BNIP3L, BRAF, BRD4, BRD9, BTF3, BTG2, BTRC, BUB3, C11orf21, C12orf43, C12orf57, C16orf89, C16orf95, C18orf21, C19orf12, C19orf38, C19orf47, C19orf67, C1D, C1GALT1, C1orf35, C1orf52, C2, C2CD5, C2orf68, C6orf52, C6orf62, CACNA1A, CACNA1D, CACNG7, CAGE1, CALCOCO2, CALM1, CALM2, CALM3, CALML4, CALU, CAMK2D, CAMK4, CANX, CAPN5, CARD8, CASC3, CASP1, CASP10, CASP8, CAST, CATSPER2, CAV1, CBR1, CBX6, CBX7, CCAR1, CCDC107, CCDC112, CCDC117, CCDC146, CCDC149, CCDC18, CCDC180, CCDC184, CCDC34, CCDC47, CCDC61, CCDC82, CCL5, CCND3, CCNI, CCNL2, CCNQ, CCNT2, CCPG1, CCT5, CD163, CD1D, CD244, CD2BP2, CD302, CD40, CD59, CD74, CD82, CD93, CDC16, CDC42EP3, CDC5L, CDC6, CDCA7L, CDK11A, CDK11B, CDK5RAP3, CEACAM20, CEBPB, CELF1, CELF2, CEP290, CEP63, CEPT1, CES2, CES5A, CFAP119, CFAP44, CFAP92, CHEK1, CHFR, CHI3L2, CHKA, CHL1, CHML, CHMP4B, CHTF8, CHURC1, CITED1, CIZ1, CKS1B, CLCN6, CLDN10, CLEC12A, CLN8, CLTB, CMTM6, CNBP, CNOT11, CNOT2, CNOT4, CNR1, CNTN3, CNTRL, COA6, COA7, COMMD9, COMTD1, COPS4, CORO1B, COX20, COXFA4L2, CPA4, CPAMD8, CPEB4, CPSF7, CPT1A, CPVL, CPZ, CR1, CRAT, CRB3, CRCP, CREB3L2, CREBL2, CREBZF, CRIP3, CRIPT, CRTC1, CRY2, CRYBB3, CSAD, CSF2RB, CSK, CSNK1D, CSPP1, CST8, CTCF, CTDSP1, CTNNB1, CTNND1, CTSD, CTSS, CTSZ, CTU1, CWC27, CXCL16, CXXC5, CYB5D1, CYB5R3, CYFIP1, DACT2, DAPK2, DBF4, DCAF11, DCAF12, DCAF6, DCBLD1, DCP1B, DCP2, DCPS, DCTN1, DCTN2, DCUN1D5, DDB2, DDX1, DDX17, DDX19B, DDX21, DDX3X, DDX46, DDX52, DDX60L, DEAF1, DEDD2, DEFB118, DEGS1, DEK, DELE1, DENND3, DENND5B, DGKZ, DHRS7, DHX37, DIAPH1, DIS3, DISC1, DLGAP1, DLGAP4, DLL3, DMAC2, DMXL2, DNAH2, DNAJA1, DNAJB12, DNAJB6, DNAJC13, DNAJC14, DNAJC5G, DNHD1, DNM1L, DNM3, DOC2A, DOCK4, DOHH, DOK3, DPAGT1, DPH2, DPM1, DPYSL2, DPYSL3, DSE, DTNBP1, DUSP23, DUSP3, DVL2, DYNLRB1, DYRK1A, EAPP, ECE1, ECEL1, EDA, EFCAB8, EFEMP2, EFNA4, EFTUD2, EGFLAM, EHBP1L1, EIF2AK1, EIF2AK2, EIF2S2, EIF3C, EIF3I, EIF3J, EIF4EBP2, EIF4ENIF1, EIF4G1, ELAC2, ELAVL4, ELF1, ELF2, ELL2, ELN, ELOA, ELOF1, EMC1, EMILIN2, EMP3, ENDOG, ENTPD6, ENTREP2, EOLA1, EOMES, EPB41, EPB41L2, EPB41L3, EPB41L5, EPHX1, ERCC1, ERCC6, ERICH1, ERMARD, ERP44, ETV6, EXOSC4, EZH1, FAM133B, FAM20C, FAM228B, FAM229A, FAM76A, FAM76B, FAM81B, FAM91A1, FANCL, FBN2, FBXO3, FBXO36, FBXO6, FBXW7, FCGR1A, FCHO1, FCN1, FCN2, FCRL5, FERD3L, FFAR2, FGL2, FIBCD1, FICD, FILIP1, FKBP8, FLI1, FNBP1L, FNBP4, FOLR3, FOXM1, FRY, FUOM, FXR1, FYTTD1, GABARAP, GABPB2, GADD45B, GALNT1, GALNT6, GANC, GAREM2, GAS2L1, GCSH, GDF11, GDPD5, GFI1, GFPT1, GGA3, GGT1, GIGYF2, GIMAP8, GINM1, GINS4, GJC1, GJD3, GJD4, GLRX2, GLS, GLUD1, GMEB1, GMNN, GNAL, GNAS, GNG2, GNG4, GNGT2, GOLGA3, GOLIM4, GON4L, GPAT3, GPATCH11, GPBP1, GPKOW, GPN1, GPR155, GPR162, GPR35, GPR6, GRIK3, GRK3, GSG1, GSK3A, GSN, GSS, GSTP1, GSTT1, GTPBP8, H2AC1, H3-5, H4C3, HARS2, HAS1, HAUS8, HBA2, HBS1L, HCLS1, HECA, HECTD2, HECTD4, HEXD, HFE, HIC1, HIPK3, HK1, HLA-DRA, HLTF, HM13, HMGCR, HMGN3, HMGXB3, HNMT, HNRNPA2B1, HNRNPC, HNRNPDL, HNRNPF, HNRNPL, HNRNPR, HNRNPU, HNRNPUL1, HNRNPUL2, HP1BP3, HRH2, HS1BP3, HSD17B4, HSP90AB1, HSPA1B, HSPA6, HSPD1, HTR3A, HVCN1, HYAL1, IDS, IER3, IER5L, IFFO2, IFI16, IFNAR1, IFNGR2, IFRD2, IFT122, IFT52, IK, IL10RA, IL10RB, IL11RA, IL15RA, IL18BP, IL27RA, IL32, ILF3, ING4, INKA1, INO80C, INSYN1, INTS3, IP6K2, IQCB1, IRAG2, IRAK1BP1, IRF2BP2, IRGQ, ISM2, ITCH, ITGAD, ITGAX, ITGB4, ITPR3, ITSN1, ITSN2, JAM2, JAML, JDP2, JMJD6, JUND, KANSL2, KARS1, KATNA1, KATNB1, KATNBL1, KBTBD11, KCNAB2, KCNH3, KCNT1, KCTD20, KCTD8, KDM2B, KDM4C, KHK, KHNYN, KIAA0753, KIAA1191, KIF13A, KIF1B, KIF3A, KIF6, KIF9, KIFC3, KIRREL2, KLC1, KLHDC4, KLHL18, KLHL2, KLHL27, KLHL42, KLK8, KLRC1, KPNB1, KRABD2, KRABD3, KRAS, KREMEN2, KRT72, KYNU, L3MBTL3, LACTB, LAGE3, LAMB1, LAMB4, LAMTOR1, LAMTOR4, LARGE2, LARP7, LASP1, LATS1, LCMT2, LCNL1, LCOR, LEMD3, LEPR, LGALS3, LIAS, LIG1, LILRA2, LILRA5, LILRB4, LLGL2, LLPH, LMLN, LMNA, LMO3, LOXL1, LPGAT1, LRATD1, LRRC25, LRRC37B, LRRC58, LRRFIP1, LRRFIP2, LRRK2, LRWD1, LSAMP, LSM11, LSP1, LTAP1, LTBP3, LTV1, LUC7L, LUC7L3, LY75-CD302, LY9, LYAR, LYN, LYPD5, LYPLA1, LYPLA2, LYST, LYZ, LZIC, MACF1, MAD2L1BP, MAEL, MAFB, MAFG, MAGEB3, MAGT1, MAML1, MAN2C1, MAP1LC3A, MAP2K3, MAP3K14, MAP3K20, MAP7D1, MAPK14, MAPK8IP3, MAPKAP1, MARCHF1, MARCHF5, MARK2, MARK3, MARVELD3, MAT2A, MATR3, MBD4, MCM10, MCM3AP, MCM5, MCRIP1, MCTP1, MDK, MDM2, MECP2, MED15, MED23, MEF2C, MEFV, MEIS2, MEPCE, METAP2, METTL21A, MFAP3, MGAT1, MGME1, MIA2, MICAL1, MICOS10, MICU1, MIDN, MIEF2, MIMS1, MKI67, MLKL, MME, MMP25, MOB1A, MOB3C, MOBP, MOG, MOGS, MOK, MON1B, MORF4L2, MPDU1, MPEG1, MPP1, MPZL3, MRAS, MRE11, MRPL10, MRPL33, MRPL4, MRPS24, MRPS5, MRTFA, MS4A4E, MS4A6A, MSH6, MSN, MSS51, MT-ND3, MT1G, MT2A, MTAP, MTARC1, MTDH, MTFR1L, MTG1, MTHFD2, MTMR14, MTUS1, MVK, MXD4, MYBPC1, MYCBP2, MYD88, MYEOV, MYH9, MYL11, MYL3, MYL6, MYO18B, MYO5A, NAA16, NAA30, NAA35, NAB1, NAP1L3, NAPG, NASP, NBPF10, NBPF12, NCBP3, NCCRP1, NCOA7, NCR1, NDRG2, NDUFB2, NDUFC2-KCTD14, NDUFS2, NDUFS3, NECAP1, NEK1, NFE2L1, NFIX, NFKB1, NFKB2, NFKBIB, NFKBIE, NGDN, NHERF2, NHP2, NIBAN3, NIN, NIPA2, NLRP1, NLRP3, NME6, NOAZFP, NOS1, NOTCH4, NPEPPS, NPIPB11, NPM1, NR1D2, NR1I3, NR2C2, NR3C1, NR3C2, NR4A2, NRAS, NRBP2, NRDC, NRIP1, NSD1, NSMF, NT5C, NUCKS1, NUDT17, NUDT3, NUDT9, NUP155, NUP43, NUP50, NUP58, NUP62, NXF1, NXPE3, OAS1, OAZ1, OAZ2, OBI1, ODF2, OGDH, OGG1, OLFM1, OLR1, OPA1, OPA3, OR10H1, OR52K1, OR52K2, OR6B1, OR8J3, OR9Q1, OS9, OSBPL5, OSCAR, OTUD1, OTUD4, OTUD6B, OXR1, P2RX7, P2RY1, P2RY13, P4HA1, PABIR2, PABPC4, PABPN1, PACS2, PACSIN2, PAF1, PAK1, PAPLN, PAPOLA, PAPOLB, PARK7, PARP9, PARVB, PASK, PAX3, PAX5, PCBP2, PCCB, PCK2, PCMT1, PCSK7, PCYT1A, PDCD6, PDE4DIP, PDGFB, PDRG1, PDXDC1, PDYN, PEAK1, PEF1, PEX2, PFKFB2, PFKFB3, PFKP, PFN2, PGAM1, PGAM5, PGAP2, PGAP6, PGD, PHF1, PHF20L1, PHIP, PHRF1, PHYKPL, PIGG, PIGU, PIK3R1, PIK3R5, PILRA, PIMREG, PIP4K2C, PIPOX, PLCXD3, PLEKHB1, PLEKHG2, PLEKHN1, PLEKHO2, PLIN3, PLXNC1, PMAIP1, PNN, PNOC, PNPLA6, POC1B, POGK, POGLUT1, POGZ, PON2, POU2F2, PPARD, PPBP, PPDPF, PPFIBP2, PPIE, PPIL4, PPIL6, PPM1A, PPP1R12A, PPP1R12C, PPP1R15B, PPP1R9A, PPP1R9B, PPP2R3B, PPP2R3C, PPP3CA, PPP4R2, PPT2, PPWD1, PRELID1, PRKAG2, PRKAR1B, PRKAR2B, PRKCD, PRMT2IP, PRMT5, PRR29, PRR7, PRTN3, PSAP, PSIP1, PSMA4, PSMB1, PSMB6, PSMC2, PSMC3IP, PSMC5, PSMD2, PSMD4, PSMD5, PTCD1, PTGES3, PTGR2, PTK7, PTMA, PTP4A2, PTPN12, PTPN13, PTPN18, PTPN5, PTPRS, PTX3, PXDNL, QKI, R3HCC1L, RAB12, RAB20, RAB24, RAB27A, RAB32, RAB3A, RAB3D, RAB44, RAB5B, RABGAP1L, RABL6, RAC1, RAD23B, RAI14, RALGAPA2, RALGPS1, RAN, RAP1A, RAP1B, RAP1GAP2, RAPGEF2, RASA2, RASAL2, RASGRF1, RASIP1, RASSF2, RBBP4, RBM14-RBM4, RBM17, RBM25, RBM28, RBM38, RBM39, RBPJ, RBPMS, RCAN1, RCE1, RCN1, RCOR3, RCSD1, RDM1, REEP4, REN, RETREG3, RFPL2, RGS3, RHNO1, RHOB, RHOC, RIBC1, RIC1, RIN3, RIPOR2, RIT1, RMI1, RMP64, RNASE6, RNASEH2A, RNASET2, RNF122, RNF13, RNF138, RNF14, RNF145, RNF166, RNF6, RNPEPL1, ROBO2, RP2, RPA4, RPL26, RPL26L1, RPL36A-HNRNPH2, RPL4, RPL7L1, RPLP0, RPS17, RPS5, RPS6KA2, RPSA, RPUSD3, RRM2B, RRN3, RRS1, RSRP1, RSU1, RTF2, RTN3, RUBCNL, RUFY3, RUNX1, RUNX1T1, S100A12, S100A8, SACM1L, SAFB, SALL2, SALL4, SAMD12, SAMHD1, SAMSN1, SAPCD2, SAT1, SAT2, SATB2, SCAF4, SCAF8, SCARF1, SCD, SCIMP, SCNM1, SDCBP, SDF2L1, SDF4, SEC11A, SEC14L1, SEC24B, SELENOS, SEMA4D, SENP2, SEPTIN7, SEPTIN8, SERAC1, SERBP1, SERINC3, SERPINA1, SERPINB6, SERPINB7, SESN1, SESN2, SEZ6, SF3B2, SF3B5, SGK3, SGO1, SH3BGRL3, SH3BP4, SH3BP5, SH3D19, SH3GL1, SHC1, SHOC2, SHOX2, SHTN1, SIGLEC11, SIN3B, SIPA1, SIRAL1, SIRPB1, SKP2, SLA, SLAMF7, SLBP, SLC11A1, SLC12A2, SLC12A4, SLC16A5, SLC18A1, SLC1A5, SLC23A1, SLC24A4, SLC25A16, SLC25A26, SLC25A36, SLC25A42, SLC25A51, SLC27A1, SLC2A8, SLC30A3, SLC30A8, SLC31A2, SLC35A3, SLC35A4, SLC36A1, SLC38A4, SLC44A3, SLC4A2, SLC4A4, SLC50A1, SLC6A11, SLC7A7, SLC8A1, SLC8B1, SLCO3A1, SLF2, SLIRP, SLK, SLMAP, SLTM, SMARCB1, SMCR8, SMG1, SMG8, SMIM13, SMIM7, SMS, SMYD3, SNRNP40, SNU13, SNUPN, SNW1, SNX10, SNX3, SNX6, SOCS6, SOD2, SON, SOX6, SP100, SPATA13, SPATA6L, SPATS2, SPC24, SPCS1, SPDYE1, SPHK1, SPI1, SPMIP5, SPOPL, SPPL2B, SPR, SPRYD7, SPTLC1, SRF, SRP19, SRP72, SRPRB, SRRT, SRSF10, SRSF11, SS18L1, SSBP4, SSC5D, SSH2, SSR1, ST3GAL4, ST6GAL2, STAMBP, STARD4, STARD7, STAT5A, STIM1, STK24, STK32C, STK35, STK38, STOML2, STRADA, STUB1, STXBP6, SUCLG1, SUCO, SULF2, SUMO1, SUPT5H, SURF4, SUSD1, SUSD5, SVIL, SWAP70, SYCP2L, SYF2, SYK, SYNE3, SYTL1, TAF12, TALDO1, TAOK1, TBATA, TBC1D10A, TBC1D10C, TBC1D31, TBC1D9, TBCC, TBCEL, TBK1, TBL1X, TBR1, TCAIM, TCEAL4, TCEAL7, TCF7, TCF7L2, TCL1B, TCTN1, TEAD1, TECPR2, TENT5C, TES, TEX264, TFEC, TGFBR3, THADA, THBS4, THEMIS2, THOC1, THOC3, THOC7, THOP1, TIAM1, TICAM1, TIPARP, TIPRL, TK2, TLK2, TLL1, TLR2, TM9SF2, TMCO1, TMED9, TMEM127, TMEM170A, TMEM184B, TMEM196, TMEM217, TMEM258, TMEM45A, TMEM53, TMEM68, TMEM9B, TMIGD2, TMSB4X, TNFAIP2, TNFRSF10C, TNFRSF11A, TNFSF12, TNFSF13B, TNIP1, TNIP2, TNKS2, TNNI2, TNPO1, TNRC6A, TNRC6B, TOM1, TOMM20, TOP1MT, TOP3A, TOR1AIP1, TOR1AIP2, TOR4A, TOX, TP53BP1, TPD52L1, TPM2, TPM3, TPM4, TPPP, TRA2B, TRABD, TRAF3IP3, TRAK1, TRAPPC11, TRAPPC2L, TREM1, TRH, TRIM15, TRIM17, TRIM2, TRIM22, TRIM38, TRIM44, TRIM55, TRIM58, TRIM65, TRIM73, TRIOBP, TRIT1, TRMT2A, TSLIG3A, TSSC4, TTC14, TTC27, TTC3, TTC31, TTC8, TTF1, TTLL3, TUBA1A, TUBA1B, TUBB4A, TUBGCP2, TUT4, TUT7, TXN2, TXNDC2, TXNL4A, TYW2, UBA3, UBAP2L, UBE2D2, UBE2D3, UBE2E1, UBE3A, UBL7, UBP1, UBXN11, UBXN4, UBXN7, UFC1, UFD1, ULK2, UNG, UPF3A, UPF3B, UPRT, UQCR11, USP11, USP13, USP15, USP33, USP5, UTP3, UVSSA, UXT, VAMP1, VAMP3, VCAN, VCPKMT, VDAC2, VEGFA, VHL, VKORC1, VMA12, VMA21, VMP1, VOPP1, VPS13C, VPS35L, VPS39, VPS41, VRK2, VWA5A, WARS1, WDR19, WDR43, WDR88, WFDC11, WHR1, WHRN, WIPI2, WNK2, WSB1, XBP1, XPNPEP2, XRCC3, YBX1, YBX3, YTHDC1, YWHAE, YWHAZ, ZBED3, ZBTB21, ZBTB22, ZBTB37, ZBTB5, ZBTB7B, ZC3H12D, ZC3H18, ZDHHC9, ZEB1, ZEB2, ZFAND2B, ZFP36, ZFP36L2, ZFY, ZMYM2, ZNF12, ZNF124, ZNF135, ZNF160, ZNF224, ZNF232, ZNF248, ZNF253, ZNF266, ZNF292, ZNF304, ZNF33B, ZNF343, ZNF454, ZNF467, ZNF517, ZNF526, ZNF528, ZNF530, ZNF534, ZNF549, ZNF556, ZNF565, ZNF568, ZNF575, ZNF579, ZNF587B, ZNF600, ZNF605, ZNF611, ZNF621, ZNF627, ZNF628, ZNF655, ZNF664, ZNF672, ZNF69, ZNF692, ZNF695, ZNF697, ZNF7, ZNF706, ZNF785, ZNF830, ZNF844, ZNRF1, ZPBP2, ZRANB1, ZRANB2, ZSCAN9, ZXDB, ZXDC
